Paper: PMC5424626
Source: Rummagene, which extracts columns of genes from supplementary tables. Genes are given as human symbols even where the study used another organism, and not in the table's order.

Column: v1.xml-Table_1-Gene
Genes (6): AP2S1, CDKN1B, MEN1, GNA11, RET, CASR
